Paper: PMC9248439
Source: Rummagene, which extracts columns of genes from supplementary tables. Genes are given as human symbols even where the study used another organism, and not in the table's order.

Column: fonc-12-898047.nxml--Gene_name
Caption: reaction was carried out according to the instructions of RT-qPCR kit (Transgen, Beijing, China). **Table 1**  The primer sequence utilized for RT-qPCRSOSTWNT1CTNNB1CCND1MMP2MMP9GAPDH
Genes (7): CCND1 CTNNB1 GAPDH MMP2 MMP9 SOST WNT1
